Gene lists read by software from the paper's tables and supplementary files (Rummagene). Names were converted to human gene symbols, whatever the organism studied; row order is not kept.

Genes (15): B4GALNT1 CAPN1 GYG1 GYS1 MTMR2 NDUFA10 NDUFA13 NDUFA2 NDUFA8 NDUFA9 NDUFB10 NDUFS3 NDUFS8 NDUFV2 PRX
Column: sciadv.adj4884.nxml--Gene_symbol
Caption: disorders. Consistent with our previous findings, we identified many mitochondrial disease genes as hits (**Table 1**)  Monogenic diseases that may be exacerbated by hyperoxia.Significantly destabilized proteins in hyperoxic lung with known monogenic disorders and phenotype MIM numbersGYG1GYS1NDUFB10NDUFA13NDUFA2NDUFS8NDUFA10NDUFA9NDUFA8NDUFV2NDUFS3B4GALNT1CAPN1MTMR2PRX

Paper: PMC10708181
